Paper: PMC9827523
Source: Rummagene, which extracts columns of genes from supplementary tables. Genes are given as human symbols even where the study used another organism, and not in the table's order.

Column: JEM_20221350_TableS3.xlsx-Table_S3_human_oralpalate_fibr-gene
Caption: represented as the most abundant fibroblast population as cluster 1 (Fig. 8 E and **Table S3**)  lists human oralpalate fibro  Click here for additional data file
Genes (1671): A2M ABCA10 ABCA6 ABCA8 ABCA9 ABHD5 ABI2 ABI3BP ABL2 ABLIM1 ACKR3 ACKR4 ACLY ACTB ACTG1 ACTN4 ACVR1 ADAM17 ADAM33 ADAMTS1 ADAMTS4 ADGRD1 ADGRE5 ADH1B ADIPOR2 ADIRF ADM ADNP ADRB1 AEBP1 AFAP1L2 AFDN AFF4 AGPAT1 AGPS AHCYL1 AHDC1 AHI1 AHNAK AK2 AKAP13 AKAP9 AKIRIN1 AKIRIN2 ALAS1 ALKBH7 AMD1 AMOTL1 ANGPTL1 ANGPTL4 ANGPTL5 ANK2 ANKH ANKRD12 ANKRD28 ANKRD40 ANKRD50 ANKRD6 ANP32B ANTXR1 ANXA1 ANXA2 ANXA4 AOPEP AP2M1 APCDD1 APLP2 APOD APOE APOL6 APPL1 AQP1 AR ARCN1 ARF4 ARF6 ARFGEF3 ARGLU1 ARHGAP10 ARHGAP21 ARHGAP32 ARHGAP42 ARHGAP5 ARHGAP6 ARHGDIA ARHGEF2 ARHGEF26 ARHGEF28 ARID1A ARID4B ARID5B ARIH1 ARL13B ARL2BP ARL4A ARL4C ARL4D ARL5B ARL6IP1 ARL6IP5 ARMCX3 ARPC1A ARPC2 ARRDC3 ASCC3 ASPN ASXL1 ATF3 ATF4 ATF6 ATF7 ATG101 ATP1A1 ATP1B1 ATP1B3 ATP2A2 ATP2B1 ATP5F1E ATP5MC2 ATP6V0A1 ATP6V0B ATP6V0C ATP6V1D ATXN1 ATXN2L ATXN3 AURKAIP1 AXL AZIN1 B2M B3GNT2 B4GALT1 B4GALT5 BAG3 BAMBI BASP1 BAZ1A BAZ2A BBLN BBX BCAS2 BCL3 BCL6 BCL7B BCOR BEX3 BEX4 BGN BHLHE40 BHLHE41 BICC1 BIRC3 BMERB1 BMP2 BMP4 BMP7 BNC2 BNIP3L BOC BOD1 BPGM BPNT2 BPTF BRAF BRD10 BRD2 BRD4 BRK1 BSG BST2 BTBD3 BTG1 BTG2 BTG3 BZW1 C11orf96 C12orf57 C12orf75 C1QTNF1 C1R C1orf198 C3 C3orf70 C6orf62 CAB39L CACHD1 CACNA2D3 CACUL1 CADM1 CALCRL CALD1 CALM1 CALM2 CAMK2N1 CAMTA1 CAPN2 CAPN5 CAPZB CAV1 CAV2 CAVIN1 CAVIN3 CBFA2T2 CBFA2T3 CBR1 CBR3 CBX4 CBX6 CCDC102B CCDC144A CCDC186 CCDC50 CCDC71L CCDC80 CCDC85B CCDC91 CCL19 CCL2 CCN1 CCN2 CCN3 CCND1 CCND2 CCNI CCNL1 CCNL2 CCT2 CD109 CD248 CD302 CD44 CD46 CD55 CD59 CD63 CD81 CD82 CD9 CD99 CDC34 CDC42EP2 CDC42EP4 CDC42EP5 CDC73 CDH19 CDK19 CDK2AP1 CDK2AP2 CDKN1A CDKN1C CDKN2AIP CDO1 CDV3 CEBPA CEBPB CEBPD CELF2 CEMIP2 CEP126 CEP85L CERS6 CFAP210 CFAP36 CFD CFH CFL1 CFLAR CHCHD10 CHCHD2 CHD1 CHD4 CHIC2 CHLSN CHMP1B CHMP5 CHN1 CHP1 CHPT1 CHRDL1 CHSY1 CITED2 CKB CKS2 CLDN1 CLEC14A CLEC2B CLEC3B CLIC1 CLIC4 CLK1 CLU CMTM3 CMYA5 CNN3 CNOT1 CNTFR CNTN4 COCH COL11A1 COL12A1 COL14A1 COL15A1 COL16A1 COL18A1 COL1A1 COL1A2 COL21A1 COL23A1 COL27A1 COL3A1 COL4A1 COL4A2 COL5A1 COL5A2 COL6A1 COL6A2 COL6A3 COL8A1 COL8A2 COMP COPS3 COQ10B CORIN COTL1 COX17 COX6C COX7A1 COX8A COXFA4L2 CP CPE CPEB2 CPEB4 CPED1 CPNE8 CPQ CRABP1 CRABP2 CREB3 CREB3L1 CREBBP CREM CRIM1 CRIP1 CRISPLD1 CRISPLD2 CRK CRTAP CRYBG3 CSDE1 CSF1 CSNK1D CSNK1G2 CSPG4 CSRNP1 CSRP1 CSRP2 CST3 CSTB CTBP2 CTDNEP1 CTNNAL1 CTSC CTSK CUL3 CX3CL1 CXCL1 CXCL12 CXCL14 CXCL2 CXCL3 CYB5A CYCS CYGB CYLD CYP1B1 CYP26B1 CYP51A1 CYSTM1 CYTL1 DAAM1 DAAM2 DBNDD2 DCLK1 DCN DCTN1 DCTN3 DDIT4 DDIT4L DDR2 DDX17 DDX3X DDX5 DDX6 DENND4A DHX15 DIAPH1 DIO2 DIPK2A DKK2 DKK3 DLC1 DLL1 DLX2 DNAJA1 DNAJA2 DNAJB1 DNAJB4 DOCK5 DOCK9 DPT DPYSL3 DST DSTN DUSP1 DUSP14 DUSP4 DUSP5 DYNC1I2 DYNC1LI2 DYNLL1 DYNLL2 DYRK1A DYRK3 EBF1 EBF2 EBPL ECE1 ECM1 ECM2 ECRG4 EDIL3 EDNRA EDNRB EEF1A1 EEF1B2 EEF1D EEF1G EEF2 EEIG2 EFEMP1 EFNB1 EFNB2 EGFR EGR1 EGR2 EGR3 EHD1 EID1 EIF1 EIF2AK2 EIF3A EIF3D EIF3E EIF3F EIF3H EIF4A1 EIF4A3 EIF4B EIF4G2 EIF5 ELL2 ELMO1 ELN ELOB ELOVL5 EMD EML4 EMP1 ENDOD1 ENPP1 ENPP2 ENTPD1 EP300 EPAS1 EPB41L1 EPB41L2 EPHA3 EPHX1 EPRS1 EPS8 ERF ERGIC3 ERN1 ERO1B ERRFI1 ESYT2 ETF1 ETNK1 ETS1 ETS2 ETV1 ETV5 EVA1A EVA1B EZR F13A1 F2R F2RL2 FABP5 FAM107A FAM107B FAM117A FAM133B FAM20A FAM43A FAM53C FAT1 FAT4 FAU FBL FBLN1 FBLN2 FBN1 FDX1 FEM1C FEZ1 FGF7 FGFBP2 FGFR1 FGL2 FIBIN FILIP1L FLRT2 FMOD FN1 FNBP1L FOS FOSB FOSL2 FOXC1 FOXC2 FOXD1 FOXD2 FOXF1 FOXN3 FOXO3 FOXQ1 FOXS1 FRA10AC1 FREM1 FRMD4A FRMD4B FRMD6 FST FTH1 FTL FUS FXYD1 FXYD5 FXYD6 FYN FZD10 FZD2 FZD3 FZD7 G3BP2 GAB1 GABARAPL1 GADD45A GADD45B GALNT1 GALNT16 GAPDH GAS1 GAS6 GAS7 GASK1B GBP1 GDF10 GDF11 GEM GFPT1 GFPT2 GGCX GGT5 GLA GLI1 GLI3 GLIS3 GLRX5 GLS GLUD1 GLUL GMFG GNAI1 GNAI3 GNAQ GNAS GNB1 GNB2 GNG11 GNG2 GNL1 GNL2 GOLGA8A GOLGB1 GOLIM4 GPC3 GPCPD1 GPD2 GPM6B GPRC5A GPSM2 GRAMD2B GREM2 GRPEL1 GSK3A GSN GTF2B GTF3C6 GUCY1A1 GXYLT2 H1-0 H1-10 H2AX H2AZ1 H2AZ2 H3-3B H4C5 HAPLN1 HAPSTR1 HARS1 HAS2 HBEGF HBP1 HCFC1R1 HDDC2 HDGF HEBP2 HECA HEG1 HERPUD1 HES1 HES4 HEXIM1 HIC1 HINT1 HIPK3 HLA-A HLA-B HLA-E HMCN1 HMGB1 HMGCR HMGCS1 HMGN2 HMGN3 HNRNPA0 HNRNPA1 HNRNPAB HNRNPF HNRNPH1 HNRNPH2 HNRNPH3 HNRNPK HNRNPM HNRNPU HS3ST6 HSD17B11 HSP90AA1 HSP90AB1 HSPA1A HSPA1B HSPA2 HSPA5 HSPA8 HSPA9 HSPD1 HSPG2 HSPH1 HTRA1 HTRA3 ICAM1 ICOSLG ID1 ID2 ID3 ID4 IDI1 IDS IER2 IER3 IER5 IER5L IFI27 IFI6 IFITM3 IFRD1 IGBP1 IGF1 IGFBP2 IGFBP4 IGFBP5 IGFBP6 IGFBP7 IGSF10 IL16 IL1R1 IL33 IL6 ILF2 ING1 ING2 INHBA INHBB INMT INPP1 INSIG1 INTS6 IP6K2 IQGAP1 IQSEC1 IRF1 IRS2 IRX3 ISG15 ISLR ISM1 ITGA5 ITGA6 ITGA8 ITGB1 ITGB4 ITGB5 ITGBL1 ITIH5 ITM2A ITM2B ITM2C ITPRID2 ITPRIPL2 IVNS1ABP JAG1 JDP2 JMJD6 JPT1 JUN JUNB JUND KANK2 KANK4 KAT6B KAZN KBTBD2 KCMF1 KCNK2 KCTD12 KCTD9 KDM6B KHDRBS1 KHDRBS3 KHSRP KIAA0040 KIAA0232 KIAA0930 KIF1B KIF21A KIF22 KIF5B KITLG KLF10 KLF12 KLF13 KLF16 KLF2 KLF4 KLF5 KLF6 KLF9 KLHDC10 KLHL15 KLHL21 KMT2E KMT5B KPNA2 KPNA4 KPNA6 KPNB1 KRAS KTN1 LACTB LAG3 LAMA2 LAMB1 LAMC3 LAPTM4A LARP6 LBH LDHA LDHB LDLR LDLRAD4 LEPR LEPROT LGALS1 LHFPL6 LIMA1 LIMD1 LIPA LITAF LMNA LMO4 LOXL1 LOXL2 LPAR1 LPCAT2 LPP LRIF1 LRP1 LRP1B LRP6 LRRC15 LRRC58 LRRC59 LRRFIP1 LRRN4CL LSP1 LTBP1 LTBP2 LTBP4 LUC7L3 LUM LY6E LZTS1 MACF1 MAF MAFB MAFF MAFG MAGED2 MAGOH MAN1A1 MAP1A MAP1B MAP1LC3B MAP2K2 MAP2K3 MAP3K2 MAP3K8 MAP4 MAP4K4 MAP7D1 MAPK1IP1L MAPK6 MAPKAPK2 MAPRE1 MAPRE2 MARCKS MARCKSL1 MASP1 MAT2A MATN2 MAX MAZ MCL1 MDK MED13 MEDAG MEF2D MEGF6 MEOX2 MEPCE METRNL MEX3C MFAP4 MFAP5 MFGE8 MGAT5 MGP MIA MIB1 MIDN MIF MKNK2 MLF1 MLF2 MLH3 MMADHC MMP16 MMP2 MORC3 MOXD1 MPC2 MPG MPHOSPH8 MPRIP MRAS MRC2 MRFAP1 MRGPRF MRPL54 MRPS24 MRPS6 MSN MSX1 MT-ATP8 MT-CO1 MT-CO2 MT-CO3 MT-ND4L MT-ND5 MT-ND6 MT1E MT1M MT1X MT2A MTSS1 MXD4 MXRA5 MXRA8 MYADM MYBPC1 MYC MYH10 MYL12A MYL12B MYLIP MYO1B MYO6 N4BP2L2 NAB1 NABP1 NAMPT NAP1L1 NASP NAV1 NBL1 NCKAP5L NCOA7 NCOR2 NDRG1 NDRG2 NDUFS5 NEGR1 NES NEU1 NFATC1 NFATC2 NFATC3 NFATC4 NFE2L2 NFIA NFIL3 NFIX NFKB1 NFKB2 NFKBIA NFKBIZ NGFR NICOL1 NID1 NINJ1 NIPA2 NIPBL NKD1 NKD2 NKTR NME2 NNMT NOLC1 NONO NOP53 NOTCH3 NPC2 NPM1 NR1H3 NR2F1 NR2F2 NR3C1 NR4A1 NR4A2 NR4A3 NRBF2 NRG2 NRIP1 NRP1 NRP2 NTM NTN1 NTRK2 NTRK3 NUCKS1 NUCLEOLIN NUDT4 NUFIP2 NUMA1 NUP58 NUPR1 NXT1 OAF OAT OAZ1 ODC1 OGN OLFM2 OLFML2A OMD OSBPL8 OSGIN2 OSR2 P2RY1 P2RY14 PA2G4 PABPC1 PABPC4 PAG1 PAK2 PALLD PALM2AKAP2 PAM PAPPA PAPSS2 PAWR PAX9 PBRM1 PCBP1 PCDH10 PCF11 PCOLCE PDE4B PDE4D PDGFD PDGFRA PDGFRB PDGFRL PDK4 PDLIM5 PDLIM7 PDS5B PDXK PDZRN3 PEA15 PEAK1 PEAR1 PELI1 PENK PERP PFDN2 PFKFB3 PGF PGM2L1 PGRMC1 PHF13 PHF23 PHLDA1 PHLDA2 PHLDA3 PI16 PIK3R1 PIK3R3 PIM3 PITHD1 PITPNB PKD1 PKD2 PKDCC PKM PKN2 PLA2G2A PLAAT3 PLAC9 PLAGL1 PLAUR PLCG2 PLD3 PLEC PLEKHA4 PLEKHA5 PLEKHG2 PLEKHH2 PLEKHO1 PLIN2 PLK2 PLK3 PLPP3 PLXDC1 PLXDC2 PLXND1 PMAIP1 PMEPA1 PMP22 PNISR PNN PNPO PNRC1 PNRC2 PODN PODNL1 POLG2 POLR1H POLR2A POLR2I POLR2K POMP POSTN PPDPF PPFIBP1 PPIA PPIF PPIL4 PPME1 PPP1CB PPP1CC PPP1R10 PPP1R14B PPP1R15A PPP1R15B PPP1R18 PPP2CA PPP2CB PPP2R2A PPP2R5C PPP2R5E PPP3CA PPTC7 PRDM1 PRDX4 PRELP PREX1 PRKAR1A PRKAR2A PRKCA PRMT1 PROS1 PRP4K PRPF38B PRRC2C PRRG3 PRRX1 PRRX2 PRSS23 PRXL2A PRXL2C PSD3 PSMA5 PSMB4 PSMC5 PTBP3 PTCH1 PTCH2 PTGDS PTGER4 PTGFR PTGS1 PTGS2 PTK7 PTMA PTMS PTN PTP4A2 PTPN11 PTPN5 PTPN9 PTPRD PTX3 PURA PXDC1 RAB10 RAB13 RAB14 RAB31 RAB3IL1 RAB4A RAB6A RABGAP1L RAC1 RACK1 RAI14 RAMP2 RANBP2 RAP1A RAP1B RAPGEF6 RAPH1 RARRES2 RASD1 RASL11A RASL12 RB1CC1 RBBP6 RBFOX2 RBM27 RBM43 RBM8A RBMS3 RBMX RBP4 RBPJ RCAN1 RCN1 RCOR1 RDH10 RECK REEP5 REL RELL1 RETREG1 REV3L RFLNA RFLNB RFTN1 RFX1 RGCC RGS10 RGS16 RGS2 RHOA RHOB RHOJ RHOQ RIPK1 RLF RNASE4 RNASEK RNASET2 RND3 RNF103 RNF11 RNF145 RNF152 RNF157 RNF24 RNPC3 RO60 ROBO2 ROCK1 ROR1 RORA RORB RPL10 RPL10A RPL13 RPL13A RPL14 RPL15 RPL17 RPL18 RPL18A RPL21 RPL22L1 RPL23 RPL23A RPL27 RPL27A RPL28 RPL3 RPL36AL RPL37 RPL37A RPL39 RPL4 RPL41 RPL5 RPL6 RPL7 RPL7A RPL8 RPL9 RPLP0 RPLP1 RPLP2 RPS10 RPS11 RPS12 RPS13 RPS14 RPS15A RPS16 RPS17 RPS18 RPS19 RPS19BP1 RPS2 RPS20 RPS27 RPS27A RPS28 RPS29 RPS3 RPS3A RPS4X RPS5 RPS6 RPS8 RPS9 RPSA RRAD RRAGC RRBP1 RSPO1 RSRC1 RSRP1 RUNX1 RUNX1T1 RUNX2 RUNX3 RWDD4 RYBP S100A16 S100A4 S100A6 S1PR2 S1PR3 SAMD4B SAMD5 SAP18 SARAF SAT1 SAV1 SBDS SBSPON SCARA5 SCD5 SCN7A SCO2 SDC2 SDCBP SEC16A SELENOK SELENOM SELENOP SEMA3A SEMA3G SEMA4A SEPTIN1 SEPTIN7 SEPTIN9 SERP1 SERPINE1 SERPINE2 SERPINF1 SERTAD1 SERTAD3 SESN3 SET SF3B1 SF3B4 SFPQ SFRP1 SFRP2 SGIP1 SGK1 SH3D19 SH3KBP1 SH3PXD2A SHC4 SHISA6 SHOX2 SIK3 SIN3A SIPA1L1 SIRT1 SIX1 SKIL SLC12A2 SLC16A1 SLC16A12 SLC16A2 SLC19A2 SLC1A5 SLC20A1 SLC22A3 SLC25A3 SLC25A33 SLC25A4 SLC25A44 SLC25A5 SLC25A6 SLC27A6 SLC2A3 SLC38A2 SLC39A14 SLC3A2 SLC40A1 SLC4A7 SLC5A3 SLC6A6 SLC7A8 SLF2 SLFN11 SLIT3 SLITRK5 SLPI SMAD7 SMARCA5 SMARCD2 SMIM3 SMURF2 SNAI1 SNED1 SNRNP70 SNRPB SNX2 SNX9 SOCS1 SOCS3 SOCS5 SOD2 SOD3 SON SOX4 SOX5 SOX9 SP1 SPARC SPARCL1 SPEN SPON1 SPON2 SPRED2 SPRY1 SPRY2 SPRY4 SPSB1 SPTAN1 SPTBN1 SPTLC2 SPTY2D1 SQSTM1 SREBF1 SREK1 SRF SRM SRPX SRRM1 SRRM2 SRSF11 SRSF2 SRSF3 SRSF7 SSPN ST13 ST3GAL4 STARD13 STAT3 STIM2 STK17A STK17B STK3 STMN1 STOM STRAP STXBP1 STXBP6 SUB1 SUCLA2 SUMO2 SUMO3 SUPT5H SUSD6 SVIP SYNCRIP SYNE1 TAB2 TACC2 TAF7 TAGLN TAGLN2 TAMALIN TBCB TBX2 TBX3 TCEAL2 TCEAL9 TCF25 TCF4 TCIM TCP1 TENM2 TENT5A TENT5C TERF1 TFAP2A TFPI TFRC TGFB1 TGFB2 TGFBI TGFBR1 TGFBR2 TGFBR3 TGIF1 THBD THBS1 THBS2 THBS4 THSD4 TIAM1 TIMP1 TIMP3 TIPARP TIPRL TJP1 TLE4 TLE5 TLK1 TLR4 TM4SF1 TMBIM1 TMED5 TMEM100 TMEM150C TMEM158 TMEM176A TMEM176B TMEM263 TMEM33 TMSB10 TMSB4X TMTC2 TMX4 TNC TNFAIP2 TNFAIP3 TNFAIP6 TNFRSF12A TNFRSF19 TNFRSF21 TNFSF10 TNFSF13B TNRC6A TNRC6B TNRC6C TNS3 TNXB TOB1 TOB2 TOMM20 TOP1 TOPORS TPBG TPI1 TPM1 TPM4 TPT1 TRA2B TRIB1 TRIM13 TRIM26 TRIM28 TRIM38 TRIM44 TRIM8 TRIOBP TRIR TRPS1 TSC22D1 TSC22D2 TSC22D3 TSHZ2 TSHZ3 TSKU TSPAN11 TSPAN14 TSPAN18 TSPAN4 TSPO TSPYL1 TSPYL2 TTC3 TTLL3 TUBA1A TUBA1B TUBA1C TUBB2A TUBB2B TUBB4B TUBB6 TUSC3 TWF1 TWIST1 TWIST2 TXN TXNDC15 TXNIP TXNL1 TYMP UACA UAP1 UBA52 UBALD2 UBB UBC UBE2E2 UBE2J1 UBE2N UBE2R2 UBE2S UFM1 UGCG UGDH UGP2 UNC5B UQCRH USO1 USP12 USP36 USP47 USP53 USP9X UTP11 VCAN VEGFA VEGFB VEPH1 VIM VIT VMP1 VPS36 VPS37B WAC WASF2 WDR45B WDR82 WEE1 WFDC1 WIF1 WLS WNK1 WNT11 WNT16 WNT5A WTAP WWTR1 XAF1 XBP1 XG XRN1 YBX1 YBX3 YME1L1 YPEL5 YWHAE YWHAG YWHAH YWHAZ ZBTB1 ZBTB10 ZBTB20 ZBTB21 ZBTB35 ZBTB7A ZC2HC1A ZC3H12A ZC3H15 ZC3HAV1 ZCCHC24 ZCCHC3 ZDHHC9 ZEB2 ZFAND5 ZFHX3 ZFHX4 ZFP36 ZFP36L1 ZFP36L2 ZFP91 ZMYND11 ZNF106 ZNF24 ZNF267 ZNF331 ZNF426 ZNF462 ZNF503 ZNF621 ZNF703 ZNF830 ZNF844 ZRANB2
